Paper: PMC11657505
Source: Rummagene, which extracts columns of genes from supplementary tables. Genes are given as human symbols even where the study used another organism, and not in the table's order.

Column: 12933_2024_Article_2530.nxml-Table_2-Primer_name
Genes (5): CCL2 WDTC1 COL1A1 PECAM1 IL6
